Paper: PMC4635609
Source: Rummagene, which extracts columns of genes from supplementary tables. Genes are given as human symbols even where the study used another organism, and not in the table's order.

Column: 12943_2015_457_MOESM2_ESM.xlsx-322_uprg_PARN-Unnamed_1
Genes (228): TAPT1, SLC22A11, TCEA2, MYL3, RGS18, FETUB, PCDHA3, CACNA1I, FGF5, FCER2, PSMB7, DAND5, NKX2-8, CPN2, FOXP2, ADAM20, KRT37, CFAP65, MZT2A, FLNC, FFAR3, ADAM30, ITLN1, BEST3, CLTC, PCDHA10, OR5AS1, IL4, PECAM1, OR3A2, RBM44, LDHAL6B, PCDHAC1, RFX3, AQP11, CHRNA1, SP140, OR4E2, PCDHGB3, PCDHA11, JPH4, SULT6B1, FSHB, OR2V2, OR9A4, GLOD5, ZNF584, PCDHGB4, ST6GALNAC1, FABP9, OR10A7, OR2AE1, IL25, LDLRAD1, SERPINB10, TMEM52, DCST1, TUBB8, SPEF2, CT47A11, C20orf173, ZNF432, MUC17, GARIN1B, VSTM1, BTNL3, NOX1, GPR22, DNAH12, ZNF613, PMP2, PCDHGA3, ANKUB1, BHLHA9, HSPB3, AS3MT, SPON2, SYNPO2L, C1QTNF2, ASPN, WFDC10B, PCDHA12, PCDHA4, DAPL1, KLRC3, EVPLL, SCGB2A1, PCDHA1, AWAT1, SSX4B, CCDC170, CCDC89, LRRTM2, MYO3B, DOCK8, C11orf86, PLA1A, CTSO, PCDHA8, F13B, CDHR1, MYO16, KNG1, RYR2, CYP3A5, CIMIP6, HBS1L, MYH11, PRTN3, IL40, PCDHA6, TCHP, PTGIR, TAS2R39, HVCN1, OR52J3, ITGAX, ZSCAN5B, CLDN20, CUBN, CHP2, LAIR2, PPEF2, OR13C4, TDRD6, TDRD9, SF3B2, KCNH5, RSPO2, KIRREL2, SLC26A8, TRPV3, YJEFN3, ACTG2, VAT1L, GH2, PCDHA13, OR8K5, MIA2, OR7A5, RNF216, DLEC1, G6PC1, OR51I2, GBP2, KCNJ13, AMPD1, PRAMEF12, CFH, PRLR, SGK2, UBAP1, PCLO, OVCH1, ASMT, CFAP300, TAS2R8, TBR1, CXCR5, FRMD7, TAS2R46, HERC3, SPEF1, DNAH17, CMKLR1, BATF, NLRP14, STOML3, DCHS2, DST, DNAI2, LMTK1, COL17A1, DIP2C, DAOA, SLC22A3, LEP, CYP27C1, TTN, NTM, MYBPC3, GSC2, PLK5, TIE1, PCDHA9, TMPRSS9, GPR4, TNFRSF10D, HRG, ACSBG1, NECTIN4, DCLK3, COL5A3, RAD21L1, PCDHGA5, KCTD16, WFIKKN2, FGFBP2, SNX31, PTCRA, PKDCC, OR4D2, ZSCAN4, CCR2, SCN2B, SAMD12, ARHGAP30, PCDHA2, TMEM200B, OR7D4, IHO1, HHLA2, BCKDHA, GMNC, ITGAD, MRGPRD, INPP5D, DLG2, FANK1, OR7D2, PRR35, IGSF22, ITIH5, IGF2BP1, PASD1, TAS2R20, MYT1, PCDHAC2

Column: 12943_2015_457_MOESM4_ESM.xlsx-307_uprg_NOC-Unnamed_1
Genes (206): OR1C1, TPO, KRTAP20-4, ARHGEF10, PRAMEF12, SLC10A7, ESR2, PDE3A, KIF9, FFAR3, TSPYL6, PTX4, ZNF471, SPAG11B, OR8K5, OR51I2, HEPACAM, ARL13A, BHLHE40, EVI2A, OR5D13, TTLL6, LCE2B, KRT84, SDC3, AWAT2, COLEC10, BOLA3, CIDEB, MYO3B, IAPP, PHACTR1, PALM2AKAP2, MVB12A, NLRP4, MCMDC2, KIR2DS4, KLRC3, HSPB3, ABCA1, CLEC12B, LRRTM2, CFAP90, CALY, PRY2, NLRP9, RFX3, ARMC3, GMNC, RTP5, HIF3A, C6orf132, PCED1B, RPF1, CRIP1, CCSER1, C3AR1, RASGRP2, GAD2, BEST3, DEFB130A, SH3RF3, AMER1, ZPBP, MPPED1, OR13C5, PRM3, IKZF1, ARHGDIB, CD164L2, CACNG3, NR0B2, ADM5, MAP2, GPR78, SMC1B, ARSF, UMODL1, ADAMTS7, SDS, HAS1, OR52J3, ASIC5, KRTAP25-1, ARPP21, FAM50B, REDIC1, SLC15A3, HAPSTR1, DNAI3, CYP46A1, OR13H1, RNASE6, HIGD2B, TYRP1, ESPN, ZC3H12B, CDH11, PRAME, KRTAP1-5, COL27A1, OR1D5, GSC2, OR2J2, TEX35, FETUB, CDH6, ELN, OR52L1, MRGPRD, IZUMO1R, OR5P2, SPEF2, OR2A7, C14orf180, FANK1, WFDC10B, TGM2, PRDM2, NCBP1, OTOS, TAS2R39, MS4A12, ACTG2, ADA2, MYH11, KRTAP5-11, ADAM33, TMC3, OR13D1, SP140, IL4, RAP1GAP, NALCN, SPATA46, DLG2, SPON2, MCHR1, INSYN1, EIF3E, IYD, CIDEA, DEFB123, GAB4, MYH13, CACNA1B, COL20A1, OTOG, OR2M3, UROC1, ELMOD3, CRHR1, MRGPRX1, CACNG8, OR2V2, LILRA5, LRRIQ3, TTC34, GLYATL2, TBATA, PCDHGC4, APOC3, SPDYE4, TJP2, CELA3B, ITIH1, SFTA2, TTYH1, CCR4, NRK, SLC6A15, ECT2L, TTC24, TRPM6, LCN12, UNC45A, LCE2A, NLRP14, HLA-DOA, KCNJ15, TAAR2, IHO1, DPPA3, PCDHGB4, MEFV, SYN3, TTN, CHRNA1, VWA5B1, CRP, TAS2R8, SYCE1, SH2D1A, OR1I1, F10, HSPB7, VWA3B, SOX10, ATP2B2, IMPG1, PYDC2, TBR1, CSTA, SPRN, OR1D2, MPEG1
